Paper: PMC9357632
Source: Rummagene, which extracts columns of genes from supplementary tables. Genes are given as human symbols even where the study used another organism, and not in the table's order.

Column: JCMM-26-4530-s001.docx-2-Symbol
Caption: to have the network's relatively balanced scale‐free and mean connectivity by WGCNA package (Figure **S1**)  Appendix S1  Click here for additional data file
Genes (86): SAMD9, ADAR, HELLS, HLA-F, RTP4, ATP6V1D, MKI67, NCAPD2, TOP2A, CENPN, ASF1B, UHRF1, EPSTI1, CDCA3, CDT1, SLC38A9, ATP6V0E1, IFI44L, MCM2, SHCBP1, POLA1, ATP6V1G3, OAS1, WDHD1, ESCO2, CHTF18, CDC25A, TPX2, IFIH1, ZWINT, PLK1, ATP6V1B2, CDC45, PRIM1, FNIP1, PCLAF, TROAP, PARP14, MCM6, OAS2, KIF11, IFI27, RSAD2, PARP9, GBP1, ATP6V1F, STAT2, AURKB, NUSAP1, RRM1, IRF1, RAD51, DUT, DTL, RMI2, IFIT3, PSMB8, KIF22, LIG1, RHEB, POLA2, ASPM, CHAF1A, XAF1, SAMD9L, LAMTOR5, MYBL2, CDCA7, IFI6, TYMS, CHEK2, IFIT2, POLE2, ORC6, PKMYT1, CENPM, RNASEH2A, DLGAP5, IFNA1, SAMTOR, MX2, GINS2, KICS2, ATP6V0B, CCNB2, FEN1

Column: JCMM-26-4530.nxml--Module
Caption: Data validation was accomplished using the GSE**1**  The results of AUC analysis for candidate hub genes in candidate modulesBrownOAS1OAS2IFIT2IFIT3IFIH1XAF1Antiquewhite4SLC38A9C12orf66DarkmagentaCDC45GINS2
Genes (10): IFIT3, IFIT2, KICS2, IFIH1, SLC38A9, XAF1, OAS1, GINS2, CDC45, OAS2
